Paper: PMC10095361
Source: Rummagene, which extracts columns of genes from supplementary tables. Genes are given as human symbols even where the study used another organism, and not in the table's order.

Column: ijms-24-06520.nxml--Primers
Caption: tumor tissues and paracancerous tissues of LUAD, and the primer sequences are presented in **Table 1**  RT-qPCR primer sequences were used in this studyMETTL3NPLOC4NSUN3NSUN7RBM15YTHDF1IGF2BP1GAPDH
Genes (8): YTHDF1, GAPDH, NSUN7, RBM15, NPLOC4, NSUN3, METTL3, IGF2BP1
